Paper: PMC9846646
Source: Rummagene, which extracts columns of genes from supplementary tables. Genes are given as human symbols even where the study used another organism, and not in the table's order.

Column: Table_1.XLSX-Table_S2-Table_S2_Primer_sequences_of_7_optimal_feature_genes
Caption: 31 were used as independent validation sets. Information on the datasets was displayed in **Supplementary Table 1**  Click here for additional data file
Genes (7): GABARAPL1, MCEMP1, IL1R2, IRAK3, ACSL1, NFIL3, THBD

Column: Table_1.XLSX-Table_S3-Table_S3_118_DEGs_between_control_normal_and_AMI_samples
Caption: 31 were used as independent validation sets. Information on the datasets was displayed in **Supplementary Table 1**  Click here for additional data file
Genes (111): MGAM, S100A12, CD163, QPCT, DYSF, GAB2, NR4A3, GLT1D1, TUBB2A, FCGR2A, FOLR3, ADM, SLC7A7, NAMPT, SAMSN1, PLAUR, CRTAM, PYGL, LILRB2, MME, THBD, GABARAPL1, HCAR3, IL13RA1, TNFAIP6, LYZ, USP9Y, FCN1, ITLN1, CDA, ZFP36, RNASE2, PPP1R15A, GIMAP6, TLR2, P2RY13, MAFB, IL1B, TMEM176A, TP53INP2, CPVL, CMTM2, CXCL2, MMP9, CD14, GZMA, CCR5, PLBD1, LGALS2, VNN2, BST1, MAP3K8, SLC11A1, NR4A2, CSF3R, ACSL1, CSTA, EOMES, PHACTR1, IER3, PELI1, SLPI, S100A9, LRG1, DDX3Y, BCL6, FOS, ALDH2, CLEC4D, CD83, TREM1, IL1R2, GIMAP7, FPR2, VNN1, GADD45A, RPS4Y1, CLEC4E, NOG, CCL4, FPR1, S100P, NFIL3, AQP9, SERPINA1, NLRP3, C5AR1, MCEMP1, CXCL1, PTX3, ANXA3, FCER1G, IRAK3, EIF1AY, BCL2A1, NFKBIA, CDKN1A, FOSB, PILRA, SULF2, CLEC7A, DDIT3, JUN, MPP1, KDM5D, PMAIP1, RBP7, CXCL16, VCAN, CCL20, KCNJ2

Column: Table_1.XLSX-Table_S5-Table_S5_519_candidate_genes_from_cyan_module
Caption: 31 were used as independent validation sets. Information on the datasets was displayed in **Supplementary Table 1**  Click here for additional data file
Genes (489): BLTP3B, PROK2, ANPEP, VASP, RTN1, DOCK4, CYRIA, CAMP, LAT2, TM6SF1, MS4A6A, ADAMTSL4, LRRC25, ADGRG3, MBOAT2, DOK3, EMILIN2, CPVL, TCF7L2, LRRK1, CLEC7A, RNASE2, FCGR2A, HCK, NFKBIZ, CCPG1, RPL36A, TLR4, CSF2RB, SLC22A15, FOS, MMP9, MS4A7, CYSTM1, PLBD1, AQP9, FLOT1, SEC14L1, SPI1, RELT, UBR4, SLC49A4, QPCT, PANX2, MARCKS, ELL2, EGR1, EREG, CD86, KCTD12, TNFAIP2, SLC7A7, HNMT, PI3, MGAM, DAPK1, NLRP3, SIPA1L2, SIRPA, THBS1, OSM, GAB1, RBP7, GCA, VEGFA, CCR1, TLR2, TMCC3, PYGL, JMJD6, TULP2, DUSP1, PPP1R3B, CD163, NCF2, ZDHHC18, FCGRT, TFEC, CPQ, CST3, FOLR3, MNDA, ZFP36, COXFA4L3, TGFBI, ITPRID2, CEBPD, PTPRE, VNN2, MEGF9, S100P, FOSL2, BTBD19, PHC2, SKAP2, SIGLEC5, PLA2G7, MCEMP1, METRNL, ALDH1A1, ABHD2, KRT23, TYROBP, CXCL8, RNF24, MTMR3, VDR, CEBPA, KLF4, LIF, RBM47, MEF2D, B3GNT5, CLEC4D, CSF3R, IRAK3, SERPINA1, TIMP2, FCN1, FFAR2, KDM6B, HCAR3, KIF1B, OSCAR, GK3, S100A12, TLR8, GFOD1, ACTN1, NAMPT, KCNE3, PLPPR2, RNF130, RAB3D, FPR1, TPST1, SLC16A5, SYK, DGAT2, CYBRD1, NFIL3, ZEB2, NME8, ALDH2, PLAU, SIGLEC10, NR4A2, HAL, IL13RA1, ETS2, PLAUR, CXCL16, ANXA3, AIF1, AOAH, MTARC1, FGL2, CCRL2, FCGR3B, LYZ, CD300LF, TNFAIP6, CD93, SOCS3, PTAFR, CASP5, CKAP4, DOCK5, CCL20, ECHDC3, NFAM1, ZFAND5, ADM, GNB4, SNN, ACP3, CFD, EGR3, CDKN2D, SKIL, CD36, JUN, TP53INP2, ST6GALNAC2, RASSF4, PLOD1, CD83, ALPL, RASGRP4, ALOX5, SIRPB1, STEAP4, C5AR1, CCNJL, IL1RAP, HK3, PACSIN2, LIN7A, PTPN12, QKI, SLC43A2, CEACAM3, MSRB1, GLUL, BASP1, GK, STAB1, PGD, CHST15, TLE3, SOX4, G0S2, LILRA1, CAMKK2, KIF13A, HAVCR2, PRAM1, HMOX1, SLC11A1, FBP1, HBEGF, CD300LB, ADAP2, MXD1, LILRA6, CLMN, NFE2, RXRA, SULT1B1, CSTA, ABCA1, BEST1, HPSE, CTNNA1, DENND3, LILRB2, SPIDR, GLT1D1, TNNI2, FNIP1, NFKBIA, FES, BACH1, ATP8B4, RCN3, LILRA2, TRIB1, PADI2, TBC1D8, MPEG1, CACNA2D3, GZMB, LPCAT2, HSPA6, GAB2, S100A9, TREM1, LILRB3, TNF, CXCR1, FGR, NR4A3, TMEM170B, LYN, CRISPLD2, PELI1, PILRA, REPS2, ADGRE3, ASGR1, TENT5A, NRBF2, LILRA3, SIRPB2, ICAM1, SERPINB2, CTSZ, ZNF697, MBOAT7, ORM1, MME, ITGAX, P2RY13, RNF144B, FLVCR2, CYBB, SCPEP1, SESTD1, CYP4F3, LPAR2, HLX, MAFF, G6PD, PECAM1, PRRG4, AP5B1, LRMDA, SLC24A4, KCNJ2, ASGR2, CXCL3, MIDN, PIM3, NLRC4, CCL4, MMP25, IL1R2, PLK3, ARHGAP24, JDP2, PFKFB4, RAB20, SGMS2, FCGR2C, IER3, LILRB1, CREB5, TTYH3, CMTM2, BCL2A1, LMO2, EPB41L3, IL1RN, MAFB, CFP, PDLIM7, CLEC12A, CPD, GABARAPL1, NECAB2, MPP1, FPR2, LGALS2, STX3, PPP1R15A, PLEKHG2, NOD2, ASPH, RALB, ADAM9, BST1, MS4A4A, HIVEP1, CSRNP1, CDKN1A, SEMA4A, FXYD6, VCAN, CD33, IRAG1, ZMIZ1, BCL10, CHI3L1, C9orf72, NFKBID, RNF175, PLXNB2, SLPI, ZNF385A, RPH3A, CSF2RA, PHACTR1, CXCL2, MTMR11, ARRDC4, LRRK2, CARD16, PELI2, PDE4B, RIN2, PTX3, GASK1B, PATL1, SH3TC1, DUSP3, ZNF467, GPR84, SOS2, GAS7, TREML2, IMPA2, PSEN1, BMP2K, ZFYVE16, ARG1, KIAA0513, TNFSF13, FCER1G, CDA, CPEB2, CD14, LRG1, WDFY3, HP, GADD45B, IL1B, NPL, VSTM1, TBXAS1, ADGRE2, RAB31, TREML4, PLIN3, CPEB4, PRMT2IP, CD1D, ATF3, SLC25A37, CLEC4E, CXCL1, CATSPER1, ATP11A, IL18, CYP4F2, ANKRD22, AMPD2, SIGLEC7, DYSF, ABHD5, STX11, MS4A14, ARL5B, ARHGEF40, MPZL1, SLC15A3, KYNU, GRK3, DRAM1, TOMM40L, PMAIP1, GAA, F11R, RAB32, IGFBP7, ST3GAL6, ITPRIP, DSC2, CPPED1, FCAR, LILRA5, MANSC1, PPIF, TLR6, PTGS2, SORT1, NLRP12, SULF2, FCGR1A, APLP2, CXCR2, SECTM1, S1PR3, PDZD8, IGSF6, SLC22A4, MCTP1, SLC6A6, TNFRSF10C, ARAP1, VNN1, PLXDC2, CSF1R, PLEK, WLS, PLAGL1, DMXL2, CYP1B1, BCL6, RASGEF1B, MAP3K8, SNX18, DUSP6, CTSD, CYP27A1, OLR1, PAK1, SIRPD, TLN1, P2RX1, CLEC4A, FGD4, THBD, ACSL1, DDIT3, KCNJ15, FOSB, GRN, IDI1, PADI4

Column: Table_1.XLSX-Table_S6-Table_S6_96_overlapping_genes_from_WGCNA_and_DEGs
Caption: 31 were used as independent validation sets. Information on the datasets was displayed in **Supplementary Table 1**  Click here for additional data file
Genes (94): LYZ, CXCL16, PILRA, SLPI, CD83, VNN1, BST1, RNASE2, IL13RA1, LRG1, VNN2, TP53INP2, NFIL3, PPP1R15A, NFKBIA, LGALS2, BCL2A1, MME, TLR2, VCAN, IL1B, C5AR1, IRAK3, FPR1, FPR2, SERPINA1, CLEC4E, S100A9, S100A12, TREM1, CLEC4D, NR4A3, QPCT, MAP3K8, S100P, ALDH2, CLEC7A, MMP9, LILRB2, MPP1, RBP7, KCNJ2, CDA, ACSL1, THBD, PTX3, DYSF, IER3, CCL4, PHACTR1, ANXA3, CCL20, FCGR2A, NR4A2, ZFP36, BCL6, PYGL, CSF3R, CMTM2, PLBD1, TNFAIP6, PLAUR, IL1R2, P2RY13, NLRP3, FOS, FCER1G, SLC11A1, CDKN1A, AQP9, FOSB, CD163, HCAR3, SULF2, SLC7A7, DDIT3, CXCL1, FCN1, MCEMP1, GAB2, ADM, MAFB, PMAIP1, NAMPT, FOLR3, GLT1D1, CPVL, JUN, CD14, GABARAPL1, MGAM, CXCL2, CSTA, PELI1

Column: Table_1.XLSX-Table_S7-Table_S7_30_candidate_feature_genes_from_LASSO_algorithm
Caption: 31 were used as independent validation sets. Information on the datasets was displayed in **Supplementary Table 1**  Click here for additional data file
Genes (30): SLC11A1, IRAK3, GLT1D1, KCNJ2, CD163, ANXA3, GABARAPL1, PLBD1, P2RY13, NFIL3, IL1R2, C5AR1, VNN1, S100P, S100A12, NR4A2, TP53INP2, THBD, FOS, MCEMP1, FOSB, FCER1G, ACSL1, CXCL16, CDA, LGALS2, NFKBIA, DDIT3, FOLR3, CD83

Column: Table_1.XLSX-Table_S8-Table_S8_60_feature_genes_from_SVM-REF_algorithm
Caption: 31 were used as independent validation sets. Information on the datasets was displayed in **Supplementary Table 1**  Click here for additional data file
Genes (59): GABARAPL1, GLT1D1, FCN1, PPP1R15A, C5AR1, DDIT3, NR4A2, CCL4, MCEMP1, FPR2, HCAR3, BCL2A1, CLEC7A, IL1R2, P2RY13, FOS, SLC7A7, LYZ, FOLR3, NFKBIA, CSF3R, TP53INP2, S100P, CDKN1A, MPP1, CXCL16, SULF2, IER3, CLEC4E, IL1B, KCNJ2, NFIL3, ADM, S100A12, ACSL1, THBD, ANXA3, S100A9, BCL6, NLRP3, MGAM, PLAUR, PMAIP1, CD83, LGALS2, CD14, IRAK3, LRG1, CDA, JUN, IL13RA1, DYSF, CD163, CCL20, FCER1G, FPR1, VNN1, PTX3, PLBD1
